Paper: PMC11111402
Source: Rummagene, which extracts columns of genes from supplementary tables. Genes are given as human symbols even where the study used another organism, and not in the table's order.

Column: 41586_2024_7368_MOESM4_ESM.xlsx-Supplementary_table_12-Supplementary_Table_12_Likely_driver_mutations_identified_in_ccRCC
Genes (137): NF2, TBX3, KEAP1, KMT2A, FAT1, KMT2B, SMARCA4, EZH2, PPM1D, ARHGAP35, TCF7L2, SMARCB1, PRKAR1A, MAP2K2, CDH1, CDKN1B, SF3B1, STAT5B, EGFR, NCOR1, FBXO11, DNM2, ASXL1, APC, CDKN1A, ARID1B, CHD8, CDKN2C, DIS3, KANSL1, WT1, MGA, RASA1, BIRC3, CBL, PAX5, ACVR1B, MAX, CASP8, MEN1, MAP3K1, ZFP36L2, RUNX1, RIT1, MSH2, SPTAN1, BMPR2, SAMHD1, MSH6, EPHA2, POT1, NOTCH2, TET2, ZMYM3, TSC2, NF1, MED23, CSDE1, CYLD, LATS2, ACVR2A, DAXX, RB1, EEF1A1, VHL, RPL5, DICER1, MLH1, CREBBP, FBXW7, ACVR1, TRAF3, PBRM1, POLE, SETD2, RAD21, MTOR, PTEN, TRAF7, BRCA1, ATRX, PIK3R1, JAK2, KDM5C, YLPM1, NRAS, KLF4, EP300, ESR1, CDK12, BCOR, CDC27, CUL3, CDC73, TP53, SOX17, RBM10, CUX1, STAG2, HNF1A, SMAD2, FUBP1, ETNK1, SMC1A, PHF6, MED12, BAP1, TBL1XR1, KMT2C, RHEB, SPEN, ARID5B, MAP2K4, SOX9, CTCF, ELOC, DNMT3A, ARID2, KDM6A, ARID1A, SOCS1, NOTCH1, NFE2L2, PIK3CA, ATM, JAK1, IKZF1, CDH10, RPL22, FOXA1, TSC1, KMT2D, ZFHX3, PTCH1, PPP2R1A, AKT1, PTPRB
